Paper: PMC12812832
Gene lists read by software from the paper's tables and supplementary files (Rummagene). Names were converted to human gene symbols, whatever the organism studied; row order is not kept.

Column: can-19-2017.nxml-Table_2-Term
Genes (5): PRKCA DLG4 RIF1 PRKACA FLNA

Column: can-19-2017.nxml-Table_3-Protein_name; can-19-2017.nxml-Table_4-Protein_name; can-19-2017.nxml-Table_5-Protein_name
Genes (11): HLA-DQA1 HLA-DMB HLA-DRA HLA-B HLA-DOA HLA-DPA1 HLA-DMA CD74 CD4 HLA-DPB1 HLA-DRB1
